Source: Rummagene, which extracts columns of genes from supplementary tables. Genes are given as human symbols even where the study used another organism, and not in the table's order.

Genes (5): AFP, IGF1, IGF2, IL6, VEGFA
Column: v1.xml-Table_1-Unnamed_0

Paper: PMC5432216
